Gene lists read by software from the paper's tables and supplementary files (Rummagene). Names were converted to human gene symbols, whatever the organism studied; row order is not kept.

Genes (8): CTSG, GPX1, PGLYRP1, RNF213, RPL8, S100A8, S100A9, TNS1
Column: ijms-22-08236.nxml--Unnamed_0
Caption: were significantly differential (>1.5-fold, p < 0.05) in both studies were selected (Figure 6, **Table 2**)  List of cancer associated proteins in plateletsGene SymbolCTSGPGLYRP1RNF213RPL8S100A8S100A9GPX1TNS1

Paper: PMC8347210
